Paper: PMC6553767
Source: Rummagene, which extracts columns of genes from supplementary tables. Genes are given as human symbols even where the study used another organism, and not in the table's order.

Column: pone.0218037.s006.xlsx-R_script_output-Well
Caption: opaque cells with fluorophores did not affect their growth (S1 Fig, Materials and Methods, **S1 Data**)  Raw data and statistical analysis of data plotted in S1 Fig.(XLSX)  Click here for additional data file
Genes (32): MSH5, CLIC1, C2, F9, F3, F10, F5, ARHGEF15, C12orf57, NDUFA2, CENPX, ENPP3, CD80, PLEKHM1, C6, BAG6, C6orf47, C3, UBA7, MAB21L3, F7, F8, C9, C4A, DIO3, F2, C7, ACKR2, C5, GPANK1, DIO2, ATP5PF
